Gene lists read by software from the paper's tables and supplementary files (Rummagene). Names were converted to human gene symbols, whatever the organism studied; row order is not kept.

Genes (7): ARID1A, ATRX, PIK3R1, POLR2A, PTEN, SMARCB1, TRAF7
Column: 401_2022_2474_MOESM1_ESM.docx-0-Further_mutant_genes
Caption: Supplementary file1 (DOCX 907 KB)

Paper: PMC9547782
